Paper: PMC4901413
Source: Rummagene, which extracts columns of genes from supplementary tables. Genes are given as human symbols even where the study used another organism, and not in the table's order.

Column: 12967_2016_Article_933.nxml--Approved_symbol_human_mouse
Caption: then immunohistochemically stained for different inflammation- and fibrosis-associated targets using commercially available antibodies (Table **2**)  Antibodies, source and dilutions used for immunohistochemistryBMP4BMPR1BCCL2COL3A1CXCL12IL-6MMP2TGFB1TIMP1TIMP2
Genes (15): TGFB1, TIMP1, TIMP2, SMAD3, CXCR4, BMPR1B, THBS1, COL3A1, SMAD1, MMP2, CCL2, BMP4, PTK2, CXCL12, IL6

Column: 12967_2016_Article_933.nxml--Antibody
Genes (10): CXCL12, BMPR1B, IL6, TGFB1, TIMP2, MMP2, CCL2, BMP4, COL3A1, TIMP1
